Paper: PMC5463356
Source: Rummagene, which extracts columns of genes from supplementary tables. Genes are given as human symbols even where the study used another organism, and not in the table's order.

Column: 12864_2017_3837_MOESM2_ESM.xlsx-cell_cycle_phase-Unnamed_0
Caption: Cluster IIa was composed of 4**2**  Major functional categories of cluster IIa and lists of genes that formed them (XLSX 16 kb)
Genes (79): HMGB2, PTTG1, SPC24, PSMB4, TNNC2, ARF1, TNN, RAD51, BCL6, KIF2C, CDC20, MYL1, STAU1, DYNLL1, COL5A1, CAPZB, SPARC, MYL2, KIF20A, MYL3, DCN, CENPM, TACC3, CAPZA3, PACSIN2, TPM1, MYO9B, WRN, KERA, COL6A2, CD248, ITGB1, COL1A1, STMN1, ADAMTS1, PRELP, NCAPG, MYOZ2, NTNG2, MMP23B, CCNA2, HSPB1, CDK4, MYOM2, INCENP, PPP2CA, TF, AURKA, MFAP2, CAV2, TPX2, KRT23, TXNL4A, LOX, COL6A1, COL5A2, MYL11, COL6A3, UCMA, ID1, MYBPH, PAFAH1B1, OGN, ESPL1, PBK, USP2, ANAPC13, CDK2, CAPZA1, POSTN, LAMB1, BUB1, KIF1B, MMP2, CAPZA2, ALDOA, CILP, CKS2, SPAG5

Column: 12864_2017_Article_3837.nxml--ID
Caption: to transcription, such as RNA processing (P < 5.6.10−53), rRNA metabolic process (P < 7.**4**)  List of genes of the compensatory muscle growth signature involved in protein foldingHSPD1HSPA4LHSPA8HSP90AA1TCP1LMAN1MPDU1PIN1PPIL1PPIBPPIDPPIEPPIGPPIHPPWD1PFDN4PFDN5PFDN6PIN4PDIA5PPIADNAJC19TOR1AVBP1
Genes (22): CCT4, RUVBL2, CALR, DNAJC21, FKBP7, CCT5, DNAJA2, AHSA1, CCT3, DNAJC2, HSPE1, BAG4, CANX, CCT6A, FKBP5, DNAJB9, DNAJA4, CCT6B, FKBP2, RANBP2, FKBP11, CCT2

Column: 12864_2017_Article_3837.nxml--ID_1
Genes (24): HSPA8, PPID, HSP90AA1, PDIA5, TOR1A, HSPD1, PPIB, PPWD1, PFDN5, PIN4, PPIA, PFDN4, PPIH, VBP1, PPIE, MPDU1, HSPA4L, PPIL1, PPIG, DNAJC19, PIN1, PFDN6, TCP1, LMAN1

Column: 12864_2017_3837_MOESM3_ESM.xlsx-cluster_IIb_additional_file_rib-Unnamed_0
Caption: showed enrichment in GO terms linked to transcription, such as RNA processing (P < 5.6.10−5**3**)  Major functional categories of cluster IIb and lists of genes that formed them (XLSX 59 kb)
Genes (404): SMARCAD1, PAK1IP1, NOL12, HAGH, IVNS1ABP, DDX47, UTP15, TIMM17A, NOP14, NAP1L4, DDX21, ERCC1, DDX5, POLR3H, AK2, EIF6, THG1L, CIRBP, PES1, KRR1, HNRNPK, CPSF3, ARPC4, HSPA4L, POLR2G, DDX24, CLIC4, SSBP1, SAP18, PELO, SNRPD2, UQCRH, MRPL32, GNL3L, MRPS22, SAMM50, CALR, CCT5, PARP1, CDC23, EIF2S1, PFDN5, NOC2L, TUBD1, SNRNP48, PHAX, NOP58, CTU2, MRM1, UTP14C, PPIB, PPIH, FKBP7, PFDN6, FIP1L1, NUDT21, MED14, SDAD1, AIFM1, MRPL47, NNT, PRIM1, COX4I1, PCNA, DDX31, EEF1E1, SCO1, WDR77, PUS1, PDCD11, CFL1, MRPL51, MRPL10, FAR1, ZNF207, PYM1, DENR, C1D, EXOSC4, KHDRBS1, PTCD3, WDR75, MRPS27, TIMM10, WARS2, NKX2-1, FKBP4, TBL3, HSPA4, SNU13, TRMU, NVL, ABCF2, MPHOSPH10, MRPL20, PPIL1, HSPA9, HSPA8, HNRNPA3, PRMT7, PRPF3, PFDN4, EXOSC6, GAR1, NOP10, IMP4, H2AZ2, VBP1, MRPL17, POLE2, DDX56, TMEM186, LSM10, PPIE, GOT2, SF3A3, PCK2, BDH2, HNRNPR, EIF3D, TMEM70, EZH2, ME2, METTL1, PPIG, DCAF13, PRMT5, FCF1, MRPS10, TUBA1B, CLNS1A, NUP54, RRP12, TRMT6, EXOSC7, PAF1, MRPL45, SEPSECS, NAA15, PTRH2, CCT3, MRPL54, TXNL4A, LRRC59, DNAJA2, ILF2, AATF, ID1, HSPE1, MRPS12, PIN1, PPP2CA, UTP20, PUS10, AHSA1, EIF3H, PPWD1, EIF5, WARS1, CNOT7, PWP2, LSG1, RPL5, IMP3, MYEF2, FXR2, SRP68, APEX1, DTD1, XPNPEP3, PRPF8, CTNNBL1, MTDH, ACSF3, UTP23, HMGB1, YWHAB, LSM7, RPF2, GEMIN7, NFS1, SNRPG, PMF1, HSPD1, HARS2, SERP1, DDX23, EIF2B1, TOMM40, RPP38, RRBP1, ACSL4, EIF4G3, RPS9, DDX54, TIMM22, ILF3, UTP11, CCT4, PMPCA, TARDBP, REXO4, PNPT1, RBBP4, MED20, POP5, RPS6KB1, TUBA1A, PEBP1, EBNA1BP2, PC, ZCRB1, CPSF1, EIF1AX, RSL1D1, RCN3, DNAJA4, PRPF19, UTP3, MTERF3, U2AF1, SSB, TARBP2, RFC5, DHODH, XRN2, TIMM50, TXNDC5, BYSL, UCP2, TOR1B, LARS1, TOMM22, HNRNPM, CHD4, RIOX2, STOML2, ABCF1, PRPF6, CPT1A, MRPL3, SNRPC, MAK16, SET, PSPC1, HSP90AA1, SNRPD1, MRPS33, POLR1C, SYMPK, SDHB, PDIA3, NOC4L, TCP1, STARD7, FTSJ3, TSFM, PUS7, PPID, MRPL12, UTP4, RING1, GFM1, DNM1L, FKBP11, SNRPA1, SNRPB2, SF3A2, HCLS1, NOL11, MCM5, SERPINH1, MYBBP1A, PHF5A, POLR2H, CCT2, ATPAF2, SNRPE, MRPL52, HTATSF1, TIMCC, RPL7L1, MRPS25, CARS1, RBM8A, NOP56, MRPS18B, EXOSC10, NOP16, NOP2, EIF5B, TOPBP1, SNRPB, ARL2, CCT6A, NOP53, MCM2, AP2S1, EIF4G1, EIF2B3, TARS1, PIN4, DNAJB9, YRDC, GNL3, CKMT2, PCLAF, TFDP3, POP1, PDIA4, MECR, P4HB, ACTL6A, SNRPD3, TOMM34, NSUN2, AP2M1, EIF3J, DHX15, TADA3, WDR12, MRE11, GRWD1, LYAR, ELAC1, RPF1, SMN2, SLC25A30, DDX51, CHCHD4, WDR4, ETF1, ABCE1, PRMT3, RRP9, CKB, REXO2, RARS1, DAZAP1, PEMT, POLR1A, DKC1, DDX28, TIMM13, LONP1, DNAJC2, RPL23, PDIA5, NPM3, QTRT1, ACTN1, RUVBL2, MRPL4, AKIRIN2, VARS1, MRTO4, PRDX3, CDK4, FDXR, NIFK, RCN1, BRIX1, UBA52, NDUFA1, GPAM, RPL31, C1QBP, POLR2F, PA2G4, CALU, MAGOHB, GATM, NOL10, NIP7, NPM1, SLC25A33, HNRNPL, POLR2E, PPAN, MSN, ADAT1, RRP8, PTPMT1, SETDB1, ALDOB, NAP1L1, KPNA2, XPOT, COQ2, EXOSC2, MCM3, GTF2B, MYG1, EXOSC8, ATF5, EDF1, FKBP10, MED24, RNPS1, RFC2, RRP1B, SENP3, TRMT11, FBL
